Paper: PMC9524047
Source: Rummagene, which extracts columns of genes from supplementary tables. Genes are given as human symbols even where the study used another organism, and not in the table's order.

Column: 13567_2022_Article_1092.nxml--Pathway
Caption: with TRIzol (Thermofisher, Waltham, MA, USA). The total RNA was quantified using a Nanodrop ND-**1**  Gene specific primer sequences used for qPCRDeiondinationDIO2DIO3SulfationSULT1B1SULT1C2SULT1E1SULT2A1STSTransportationSLC16A10
Genes (8): SULT1C2, SULT1E1, STS, DIO2, SULT1B1, SULT2A1, DIO3, SLC16A10
